Paper: PMC2845117
Gene lists read by software from the paper's tables and supplementary files (Rummagene). Names were converted to human gene symbols, whatever the organism studied; row order is not kept.

Column: 1471-2407-10-97.nxml--Gene
Caption: methylation in cancerous and matched normal tissues as indicated by the Kappa statistics (Table **3**)  Concordance between the methylation status of cancerous and matched normal breast tissues (N = 56)DAPKTWISTHIN-1RASSF1ARARβ2APC
Genes (5): APC, DAPK1, RASSF1, SCGB3A1, TWIST1
